Source: Rummagene, which extracts columns of genes from supplementary tables. Genes are given as human symbols even where the study used another organism, and not in the table's order.

Genes (41): LUZP4, PLAT, DGAT2L6, ARSF, DBF4B, KIAA1210, MAGEC3, CT45A5, TGM4, HAP1, PRDX4, BEND2, MICB, PTH2R, PZP, ACTR3C, ZNF157, RNF128, SLC60A2, MCF2, AGXT2, GYG2, VSIG1, ATP1B4, SLC22A14, RTL4, ZCCHC13, ARSH, CXCR3, KNG1, DRP2, PIR, DMD, ITIH6, HAUS7, ADGRG4, CYP2C18, CFHR2, LRRC69, OTOGL, MTMR8
Column: v1.xml-Table_3-Gene

Paper: PMC3613849
